Paper: PMC12749654
Source: Rummagene, which extracts columns of genes from supplementary tables. Genes are given as human symbols even where the study used another organism, and not in the table's order.

Column: 41598_2025_33523_MOESM1_ESM.pdf-4-Protein
Genes (6): HMOX1, GPX4, SLC40A1, ACSL4, TFRC, MRC1
